Gene lists read by software from the paper's tables and supplementary files (Rummagene). Names were converted to human gene symbols, whatever the organism studied; row order is not kept.

Genes (13): NR2C2, TLR4, ALDH2, TLR2, TLR3, RIPK3, HMGB1, EZH2, TRAF2, PGAM5, RIPK1, MLKL, NDRG2
Column: 8766311.f1.docx-1-Genes
Caption: Supplementary Table 1. The clinical characters of lung adenocarcinoma patients in TCGA cohort. Supplementary Table 2. The result of necroptosis-related genes in prognosis analysis  Click here for additional data file

Paper: PMC10643042
